Paper: PMC11335275 (part 2 of 2)
Gene lists read by software from the paper's tables and supplementary files (Rummagene). Names were converted to human gene symbols, whatever the organism studied; row order is not kept.

Column: 18_2024_5322_MOESM9_ESM.xlsx-Feuil1-Unnamed_28
Genes (45): ELF3, MUC1, SFTPB, PIGR, CLIC6, AGR3, TSC22D1, KRT19, MMP7, PLPP2, EHF, AQP5, KRT18, BPIFB1, LCN2, GPRC5A, TACSTD2, WFDC2, TMEM45A, TM4SF1, SCGB3A2, CEACAM6, LMO7, KLK11, HMGB3, DSP, CLDN4, KRT8, AGR2, STEAP4, AKR1C1, KRT7, CP, NCOA7, SOX4, TCIM, SCGB1A1, SLPI, CXCL17, ST6GALNAC1, TSPAN8, KLK10, GDF15, SCGB3A1, MUC4

Column: 18_2024_5322_MOESM9_ESM.xlsx-Feuil1-Unnamed_30
Genes (202): AIF1, G0S2, CXCL8, ACTR2, NAIP, SH3BGRL3, TPM4, NR4A1, S100A9, MXD1, VSIR, VCAN, DMXL2, APOBEC3A, EMP3, ARL5B, IER3, MAP2K1, TYROBP, NFIL3, SLC25A37, CD300E, CTSS, DAZAP2, CYBB, LILRB2, PLSCR1, GPR183, IRS2, MAFB, PPP1CB, RHOG, EPB41L3, LYN, FCER1G, GK, HRH2, SERPINB9, VMP1, FCN1, H3-3A, FPR1, TNFSF13B, FCGR2A, FOSL2, SOD2, ATP13A3, LST1, GRB2, TMEM123, NUP214, LGALS1, IRAK3, FMNL1, ARRB2, C5AR2, RNF144B, TNFAIP3, PDE4B, HCK, SERPINB2, PTEN, PFKFB3, BASP1, OAZ2, CDKN1A, GMFG, CD48, LIMS1, LILRA5, STX11, ETS2, MALT1, PLAUR, PLXNC1, CLEC4E, PIK3AP1, CDC42EP2, WAS, RIPK2, SLC43A2, LYZ, S100A12, SH3BP2, SAP30, PIM3, TYMP, C9orf72, C5AR1, ZEB2, LILRB4, ZFAND5, KDM6B, SAT1, MS4A6A, IL1R2, RNF19B, CFP, EREG, TET2, EHBP1L1, IVNS1ABP, BCL2A1, CSTA, NR4A2, CLEC7A, STAB1, C3AR1, TNFRSF1B, CYRIA, GPSM3, GAPDH, CORO1A, UBE2D1, CMTM6, THEMIS2, IL10RA, PTGS2, LMO2, IFI30, RNASE6, VEGFA, COTL1, WTAP, LAPTM5, HBEGF, FGL2, DUSP1, INSIG1, PLEK, RAB31, METRNL, IL1B, RGS2, ZNF267, LCP2, CXCL2, RAB20, EFHD2, LCP1, ELL2, SYAP1, SRGN, MARCKS, CEBPD, TES, UBE2J1, TBXAS1, LILRB1, GASK1B, GNA13, BNIP3L, TLR2, RHOA, IL10, RILPL2, CD93, S100A8, PPIF, CHMP1B, LILRA2, MPEG1, TIMP1, CD14, ADGRE2, C1orf162, AQP9, NINJ1, NAMPT, RASSF2, GNA15, MCL1, HCLS1, EMILIN2, NFKB1, PNPLA8, GNAI2, PTPRE, ZYX, NR4A3, GAS7, SLC2A3, AMPD2, AREG, NLRP3, ATP1B3, ZNF281, UBALD2, THBS1, MAP3K8, MYO1F, GPCPD1, THBD, AP1S2, MYO1G, CPPED1, SAMSN1, JARID2, HIF1A, CTSB, PRELID1, DSE

Column: 18_2024_5322_MOESM9_ESM.xlsx-Feuil1-Unnamed_32
Genes (273): G0S2, NAMPT, SERPINB1, TMEM170B, AP1S2, NFAM1, THBD, CD36, ARPC1B, S100A4, SLC11A1, EVI2A, PLP2, NFE2L2, LYN, TET2, CCRL2, CYP1B1, GAS7, NFKBID, ZNF281, TNFSF13B, AQP9, DUSP1, NFKB1, SNAI1, SELL, CD48, CD93, IL1R2, RILPL2, MNDA, VMP1, CKAP4, CEBPD, SAMSN1, TLE3, IL10RA, NOTCH2, GPCPD1, CMTM6, RNASE6, SH3BP2, PKM, FMNL1, UBE2J1, HRH2, ITGB2, SH3BGRL3, LITAF, ZDHHC20, KDM6B, CLEC4D, IFNGR2, ARPC4, LCP2, SLC25A37, OTUD1, ATP1B3, FOSL2, IRAK3, TALDO1, STXBP2, CDA, ATP2B1, PNRC1, GK, NCF1, GNAI3, GCA, IVNS1ABP, CSF3R, CFP, LCP1, FYB1, PHF20L1, S100A8, QPCT, OXSR1, ACTR2, CORO1A, AGTRAP, GRB2, MAP3K8, CPPED1, SLC43A2, FGL2, MEFV, UPP1, RAB20, BNIP3L, RNF19B, AGTPBP1, C5AR1, SERPINB2, CYBB, SOD2, NFIL3, VEGFA, CTSS, QKI, LST1, S100A12, ATP13A3, SOCS3, CR1, TNFAIP3, ADGRE2, IFI30, CDKN2D, PTK2B, HBEGF, ARL5B, TPM3, ZYX, COTL1, EHBP1L1, WTAP, PLEK, VCAN, MYO1F, SHKBP1, IRF2BP2, S100A9, CLEC4E, RNF144B, SLC2A3, CD300E, MS4A6A, DSE, MAFB, THAP2, PSTPIP1, THBS1, MOB1A, PTGS2, MPEG1, APOBEC3A, NR4A3, CSTA, H3-3A, NUMB, VSIR, LILRB2, GPSM3, STAB1, ARPC5, EAF1, GLIPR1, AREG, C9orf72, CALM3, NUP214, CYTH4, C3AR1, FCAR, TYROBP, ELL2, RASSF2, METTL9, AIF1, RABGEF1, NAIP, GCH1, TPM4, HIF1A, LAPTM5, IER3, ETS2, MCL1, AMPD2, TLR2, RNF149, PPIF, ARRB2, CDKN1A, ZEB2, RAB31, ANPEP, PPP1R15B, GNAI2, PPP1CB, RIPK2, METRNL, PLSCR1, PNPLA8, TNFRSF1B, FCN1, EHD1, PRKCB, CHD1, GAPDH, PLXNC1, BCL2A1, IRS2, MAP2K3, RGS2, SRGN, ACSL1, FLNA, OSM, MAP4K4, NR4A2, FPR1, JARID2, C19orf38, IL1B, MXD1, WAS, GASK1B, SAT1, FOSB, CD55, ASGR1, GNA13, SERPINB8, PDE4B, EFHD2, LILRA2, NLRP3, PFKFB3, SERPINB9, BCL3, SYAP1, TIMP1, PTX3, LILRA1, LILRA5, DUSP6, ITGAX, IL6R, MARCKS, ITGAM, TNFAIP6, CCDC69, CXCL8, CDC42EP2, CD44, CLEC7A, CD14, EVI2B, EREG, MYO1G, DAZAP2, FGR, CARD19, VNN2, BASP1, GPR183, EMP3, GMFG, UBE2D1, LYZ, CXCL2, HCLS1, ACTB, ETF1, NR4A1, BST1, DMXL2, TYMP, PIM3, ZNF267, PTPRE, LILRB1, HECA, RNASE2, ZFYVE16, CSGALNACT2, LGALS1, NINJ1, EMILIN2, PLAUR

Column: 18_2024_5322_MOESM9_ESM.xlsx-Feuil1-Unnamed_34
Genes (77): JAML, SGK1, GPR183, PPP1R14A, S100B, TAMALIN, CLEC10A, TSPAN33, NRARP, HLA-DMA, OGFRL1, MCOLN2, IL18, CSF2RA, SLC8A1, CD74, HLA-DMB, NDRG2, CCL22, FCER1A, CD80, EIF2AK4, CSF1R, HLA-DRB1, HLA-DRA, HLA-DPB1, PKIB, RGS1, FCGR2B, ENTPD1, SERPINB9, CMTM6, NR4A3, FGL2, CD83, FPR3, MS4A6A, YWHAH, DUSP4, RNASE6, TET2, HLA-DPA1, REL, CREB5, NFKBID, RGS10, HLA-DQA1, CD86, DSE, PMAIP1, METRNL, PLEKHO1, HLA-DQB1, CIITA, HLA-DOA, ADAM8, MEF2C, PLEK, IGFLR1, DAPP1, KDM6B, NR4A1, PLSCR1, AXL, NFKB1, LDLRAD4, IL1R2, MALT1, ETV3, ADAM28, RASSF2, CD1C, CCL17, RGS2, IL13RA1, CD1E, CPVL

Column: 18_2024_5322_MOESM9_ESM.xlsx-Feuil1-Unnamed_36
Genes (397): TGFB1I1, HDAC7, ACVRL1, NPR3, TCF4, AQP1, ITM2A, SYNE2, CAMTA1, GIMAP6, LAMA5, NECTIN2, NES, TSPAN7, NRN1, TM4SF1, SERPINB6, HLA-E, COX7A1, CDH5, SOX7, LHFPL6, LEPR, YES1, ARHGEF12, NRARP, GNG11, SYNPO, MAST4, MGP, LEPROT, FLI1, ARC, RALGAPA2, ITGA6, TMEM47, ETS1, TMEM100, EGR1, LMCD1, ERG, FAM107A, PPP1R15A, LRRC32, RDX, APP, TNFRSF10D, MRTFB, OPTN, S1PR1, LUZP1, HDGFL3, SERPINH1, ZNF503, SMURF2, PLSCR1, CDKN1A, CAVIN1, EFNB2, GIMAP8, MT1X, ZFP36, ETS2, CEMIP2, PCDH17, COL4A2, KDR, BMPR2, CD34, ESAM, EXOC6, CCDC50, SPARCL1, PECAM1, CALD1, CLIC4, RAMP2, KLF7, CCL2, TTC28, ITM2B, RALA, TNXB, TIMP1, AFDN, COL18A1, PKIG, GARRE1, RAMP3, FRY, TIE1, MEF2C, SPARC, PLSCR4, SEMA6A, RBMS3, PIK3C2A, EPB41L2, EGFL7, RBMS2, CEBPD, HMBOX1, ADGRG1, KCTD12, SEC14L1, UACA, PREX2, SON, TEK, PRMT1, GATA2, EVA1C, ARGLU1, SEMA3F, GALNT18, TLNRD1, CD59, TIMP3, DEPP1, WWTR1, ADIRF, OSMR, PHACTR2, NOSTRIN, MEF2A, NFIB, TBX3, RHOJ, KANK3, GRK5, IFI16, APOL3, ZEB1, PLVAP, KAT6A, SERPINE1, GIT1, SELP, IL33, ASRGL1, IL4R, CRIP2, SHE, PEA15, ZBTB20, HIP1, IL1R1, DAAM1, PTPRM, GNAI2, CCL14, TMEM204, ICAM2, PLS3, IFI27, VCAM1, MXRA7, MSRB3, ADAMTS4, BCAM, CTNNAL1, MACF1, NASP, IL6ST, GIMAP4, ITGA5, CSF3, MCAM, CYYR1, RGS5, MT1A, ENG, SNCG, IGFBP7, GJA1, SH3BP5, S100A16, CAV1, IRF1, NNMT, TRIOBP, DNAJB4, CNN3, VAMP5, SWAP70, FOXF1, GNA11, ECSCR, STXBP6, BAG3, DOCK9, NEDD9, LYVE1, A2M, LPAR6, ITPRID2, RPGR, TNFSF10, IL32, HRH1, TPM1, SASH1, CCDC68, ANXA3, PON2, TSPAN9, RAPGEF5, SLC6A4, CDK17, AFAP1L1, CARHSP1, NPDC1, ARHGAP23, PTPRB, EMP2, ECE1, SLCO4A1, SOCS3, PDLIM3, TCEAL9, GIMAP7, ICAM1, CLU, CCN2, TSC22D1, RCN1, RIPOR1, MYL12B, TGFBR3, FAM110D, JAM2, NFIA, CASKIN2, CCN1, RPS6KA2, LAMB2, YBX3, FNBP1L, MIDN, CDC42EP4, CDC37, CTTNBP2NL, DLC1, BCL3, PALM2AKAP2, TANC1, KLF4, ID3, EMP1, PPFIBP1, LMO2, CFLAR, PIK3C2B, CDC42EP5, ADGRL2, BST2, FGD5, MYCT1, RIN2, SHROOM4, HES1, NOVA2, MT1E, SPNS2, TGM2, PLAT, POSTN, EPAS1, PODXL, ZBTB16, CX3CL1, KLF10, ARHGAP29, NHERF2, MYO1C, CHSY1, BTNL9, DPYSL2, SOX17, CAVIN2, TNFAIP1, COL4A1, IL6, HYAL2, HEG1, VIPR1, C2CD4B, SCARF1, RBM17, TFPI, ROBO4, PAPSS2, CLDN5, MYH9, TNFRSF1A, MT1M, MSX1, FCN3, SLFN5, RCAN1, MGST2, KLF9, MT2A, IGFBP4, CRIM1, ID1, RAB11A, PDLIM1, PIK3R3, PLPP3, DOCK4, SOCS2, WASF2, HHEX, MMRN2, GPX3, GPR146, IFITM2, ELK3, ST6GALNAC3, RRAS, CMTM8, TAMALIN, STOM, HSPG2, ADAM15, INPP1, CLEC14A, FZD4, NCKAP1, CAV2, CSRP2, RELL1, SHANK3, PRSS23, PMP22, GBP4, ABLIM1, LDB2, ACKR1, JCAD, SRPX, HLA-A, ADGRL4, NOTCH4, RAPH1, RNASE1, SNRK, TOX2, CCDC85B, CPNE8, MXD4, TNFRSF6B, MEIS2, IFITM3, FKBP1A, ADAMTS9, SMAD6, ITGB1, CD93, FLT1, TJP1, TMEM255B, PTTG1IP, LIFR, MARCKS, LRRC8A, RASIP1, NR2F2, FAM167B, EMCN, GJA5, LIMS2, SH2D3C, MARCKSL1, FERMT2, TAP1, ADAMTS1, TCIM, TGFBR2, CDC42BPA, RHOC, SPTBN1, SLCO2A1, EDN1, CALCRL, C1orf115, TINAGL1, TNS2, PLK2, PALMD, MAOA, UGCG, SLC26A2, VWF, SOX18, CTNND1

Column: 18_2024_5322_MOESM9_ESM.xlsx-Feuil1-Unnamed_38
Genes (30): IFI27, FAM107A, YBX3, SLCO2A1, CLDN5, CLEC14A, ADGRL2, CAVIN2, VWF, ARHGAP29, GPX3, PTPRB, EPAS1, PODXL, HYAL2, FCN3, CD93, SPARCL1, EMP1, CALD1, PECAM1, FLT1, RAPGEF5, ADGRL4, TCF4, TIMP3, EGFL7, CALCRL, IFITM3, CDH5

Column: 18_2024_5322_MOESM9_ESM.xlsx-Feuil1-Unnamed_40
Genes (61): HPGDS, SIGLEC6, HPGD, GATA2, LMO4, SMYD3, DUSP6, RHOBTB3, RHEX, GPR65, TIMP3, CLU, TPSAB1, CTTNBP2, TPSB2, CPA3, MAOB, RGS10, LAT, RAB27B, RGS13, GNPTAB, GALC, ANKRD28, IL33R, FOSB, BATF, VWA5A, SLC45A3, BMP2K, LMNA, KIT, SLC18A2, ELF1, TDRD3, RGS2, LTC4S, HDC, SLC26A2, DDIT4, TNIK, RGS1, ARHGEF6, ATP6V0A2, RAC2, SOCS1, GCSAML, RPS6KA5, MS4A2, ITM2C, CTNNBL1, CD44, NSMCE1, BIRC3, TMEM233, ACSL4, PTGS1, CD69, CALB2, AREG, ADAM12

Column: 18_2024_5322_MOESM9_ESM.xlsx-Feuil1-Unnamed_42
Genes (126): APOE, C1QA, SPI1, MFSD1, CCDC88A, FPR3, SLC31A2, ALOX5, HEXA, MPP1, ENG, C1orf162, MS4A4A, ANPEP, IFI30, LRP1, ETS2, CTSB, ATP6V1F, GRB2, MACROH2A1, PHLDA1, IL3RA, MAFB, HMOX1, ALOX5AP, RAB31, NCF2, RNF130, TPP1, MCL1, CTSC, DSE, FLNA, CTSD, PPT1, RGCC, EREG, RETN, CD14, VCAN, ADA2, AGRP, RASGEF1B, MNDA, LAPTM5, MARCO, PLXDC2, CTSZ, FCGR3A, CPVL, HLA-DQB1, APOC1, AQP9, GLIPR2, CTSA, OLR1, HLA-DMA, BASP1, TIMP2, GK, C1QC, MS4A7, GSTO1, FCGRT, SLC16A10, HEXB, PSAP, GRINA, CFD, LMNA, ACP5, FCER1G, CYBB, MS4A6A, UPP1, SIRPA, TYMP, HLA-DRB1, TREM2, FCGR2A, VIM, HLA-DRA, RAB13, SLCO2B1, SAMHD1, LAMP1, SLC11A1, IER3, ARHGAP18, AIF1, AP2S1, PMP22, ITGB2, KCNMA1, CD163, ABL2, GPNMB, GRN, CLEC7A, LAIR1, HLA-DPA1, LIMS1, CTSS, ARPC5, HLA-DMB, KLF4, LYZ, TLR4, VSIG4, TYROBP, CAPG, IFNGR2, PLAUR, C5AR1, MGAT1, SLC43A2, VASP, MRC1, HLA-DPB1, CXCL3, CXCL16, MCEMP1, PLA2G7, SLC7A7, CD44

Column: 18_2024_5322_MOESM9_ESM.xlsx-Feuil1-Unnamed_44
Genes (103): CPVL, RNF130, TNF, ATP1B3, MARCKS, MS4A7, TYROBP, DUSP2, KDM6B, ABCA1, C3AR1, NR4A1, MRC1, SAMSN1, C9orf72, CD14, SDC2, LAPTM5, ETS2, LYZ, CCL3, NLRP3, VCAN, HLA-DQA1, CLEC7A, FGL2, CMTM6, SLC16A10, C5AR1, CTSB, PMP22, EPB41L3, MAFB, DSE, COXFA4L3, PDE4B, SLC16A3, EREG, HLA-DMB, TLR2, ALCAM, TYMP, NR4A3, LIMS1, CXCL3, GRB2, FCER1G, ELL2, BCL2A1, IL3RA, CXCL2, CCL3L3, IFI30, SOD2, ZFAND5, RAB31, FPR3, CTSL, NR4A2, CD86, CXCL8, PPIF, TGFBI, AREG, CCL20, OLR1, CCL4L2, PLXDC2, PLA2G7, SRGN, C1orf162, FCGR2A, METRNL, ATP6V1B2, IER3, HLA-DMA, GPR132, CD83, MCL1, IL1B, HLA-DPB1, MXD1, CDKN1A, ZEB2, TIMP1, CSF1R, NINJ1, PLSCR1, THBS1, NAMPT, CTSS, PLAUR, FCGRT, KYNU, BASP1, CD44, CD163, CLEC5A, TNFAIP3, ITGAX, GPR183, HLA-DRA, IL13RA1

Column: 18_2024_5322_MOESM9_ESM.xlsx-Feuil1-Unnamed_46
Genes (251): KYNU, FCGR3A, TYROBP, FCN1, TIMP1, HRH2, CLEC7A, SLC43A2, CFD, LCP1, NAP1L1, LAPTM5, EPB41L3, PILRA, IL10RA, LILRA1, CAPZB, CHD1, PTPRE, C9orf72, SAMSN1, PRELID1, LITAF, CPPED1, ITGAX, ITGAL, LST1, ATP1B3, DMXL2, STK10, MAT2A, THEMIS2, RGS2, LILRA2, CDKN2D, PLAUR, PTP4A2, CMTM6, SMAP2, G0S2, TYMP, MED13L, TNFRSF14, ZFP36L1, TUBA1A, CAMK1, C5AR1, TBXAS1, PFKFB3, CYTIP, SOD2, GNA13, NAAA, CTSS, PRKACA, PLAC8, CD83, GNG2, NAMPT, LCP2, MPEG1, CHST2, ARHGAP30, SH3BGRL3, MYO1F, CDA, MTPN, CYBB, RASSF5, COTL1, STX11, CD48, CLEC12A, REL, MAFB, LYN, AMPD2, FCGR2A, ARRB2, PPIF, GCH1, PPM1F, CST3, VMP1, MYO1G, DOCK2, DENND3, LILRB2, TET2, POLR1F, SH3BP2, BID, PLXNC1, NR4A3, MEF2C, CEBPD, SCLT1, PRKCB, LFNG, RASSF2, LYST, POU2F2, NINJ1, MARCKS, PTEN, CARD16, LILRB1, CYRIA, PSAP, BACH1, EFHD2, VAMP5, PAG1, FPR1, CDKN1C, C19orf38, ADA2, ZNF703, SIGLEC10, HES4, UTRN, LILRA5, UNC119, INSIG1, AQP9, STXBP2, APOBEC3A, GRB2, MARCHF1, CORO1A, TRIM38, BCL2A1, AP1S2, CDC42EP2, CD300E, FOSL2, SLC25A6, OTUD1, RIPK2, PABPC1, FGL2, TLN1, NLRP3, RNASET2, FYB1, SEC14L1, SRGN, SH2B3, IFNAR2, IFITM2, GRK2, MOB1A, CD4, NR4A2, METRNL, MTSS1, MGAT1, SERPINB9, HCK, MX2, SCIMP, BASP1, MAP3K1, PDE4B, PABPC4, NOTCH2, IL1B, ITGB2, CHST15, FMNL1, ARPC1B, LIMD2, MAP3K8, RNF149, EREG, SAT1, SNN, PLSCR1, TAMALIN, CSK, TTYH3, UBE2J1, CFP, EHBP1L1, H3-3A, TPM3, SNX18, CPVL, PPP1CB, WAS, ARPC4, PIK3AP1, NCKAP1L, NIN, LIPN, SFMBT2, SP3, CD86, RNF144B, RILPL2, LIMS1, MALT1, WASF2, BIRC3, IFI30, ATG3, LRRC25, ITGA4, ABI3, GPSM3, ARPC5, UCP2, TNFSF13B, LMO2, DUSP1, DOCK5, HBEGF, ACTB, VSIR, MXD1, FCER1G, EMILIN2, IFITM3, AIF1, WARS1, ZFAND5, DENND10, HCLS1, CEBPB, CYTH4, PTPRC, OAZ2, GNAI2, TNFRSF1B, CD55, ZEB2, SIDT2, NR4A1, ACTR2, EMP3, RASGRP2, SECTM1, ADGRE2, ADGRE1, PMAIP1, PLEK, RHOC, IRAK3, SLC8A1, CSF1R, CD300A

Column: 18_2024_5322_MOESM9_ESM.xlsx-Feuil1-Unnamed_48
Genes (228): STAT4, NCR1, BTN3A2, CD7, ICAM3, GZMA, NCR3, GPR65, ARAP2, FKBP11, PRDM1, PNISR, SAMD9, IFNG, SLC38A1, HOPX, CDC42SE1, PAXX, KLF2, CST7, APMAP, CLEC2B, JAK1, S1PR5, TBC1D10C, IKZF3, GNLY, RNF125, CD69, TFDP2, VAV3, IFITM1, APOBEC3G, LUC7L3, ARGLU1, IKZF1, FCMR, KLRC1, PRR5L, CYFIP2, RNF115, CD244, SH2D2A, TSPYL2, ANKRD44, SLFN13, MBP, SORL1, TXK, AOAH, CTSW, FGFBP2, PRKACB, GZMB, TGFB1, CD96, ITGA4, IFI16, SYTL2, VAMP2, DGKZ, ACAP1, PMAIP1, IL2RG, PTGER2, TNFRSF1B, SH2D1A, PNN, GFOD1, SAMD3, IFITM2, KLRK1, CCND2, C12orf75, SPON2, STK10, SYNE1, RASA2, USP28, PDE4D, RASA3, XCL2, SLA2, AKNA, GTF3C1, CXCR4, LNPEP, TRAF3IP3, PARP8, PIP4K2A, GNPTAB, ADGRG1, PLEK, MYBL1, SCLT1, GNG2, ETS1, TSEN54, CDC42SE2, ARL4C, ATM, RNF166, SH3KBP1, GZMM, STK4, MCTP2, RAC2, ARHGEF1, SRSF7, SYTL1, TTC38, ISG20, NFATC2, CYTIP, ZFP36L2, SH2D1B, PRF1, PTGDR, F2R, UTRN, CHST2, PTPN4, ITGAL, PIK3R1, PRSS23, TGFBR3, PPP2R5C, CX3CR1, METRNL, FYN, GIMAP7, CCDC88C, GBP5, CD300A, CORO1A, SKAP1, CNOT6L, TBX21, IL2RB, VPS37B, DTHD1, DUSP2, RIPOR2, EVL, AAK1, TPST2, HCST, GK5, C1orf21, YPEL3, PLAAT4, CARD11, SATB1, IRF1, HLA-E, BIN2, RASGRP1, SRGN, KLF13, MATK, DDIT4, CREM, PRKCH, EFHD2, CLIC3, RASSF1, ITGB2, PTPN22, KLRF1, ZEB2, PTPRC, CMC1, CCL5, CENPC, PITPNC1, ABHD17A, ARHGAP9, TXNIP, NKG7, SYTL3, LITAF, ZAP70, FCGR3A, BPTF, CCL4L2, IL18RAP, MAPRE2, WIPF1, RUNX3, CD48, PRR5, SOCS1, PIK3IP1, PLAC8, CBLB, TRAPPC10, DDX6, PRKCB, SLAMF7, CEMIP2, HSH2D, GZMH, RBM38, CEP78, NHERF1, SUN2, CASP8, BTG1, LIMD2, FCRL6, STK17A, RBM39, CCL4, TCF25, SYNE2, CCL3, LCK, KLRB1, CD247, PTPN7, ID2, INPP5D, KLRD1, PYHIN1, RORA, SEPTIN7, PRPF38B, LBH

Column: 18_2024_5322_MOESM9_ESM.xlsx-Feuil1-Unnamed_50
Genes (347): DPYSL2, SEMA3C, CAVIN1, KANK2, LIMA1, NBL1, ITGBL1, LRP1, LTBP2, COL1A1, TMEM98, STEAP2, PRRX1, DSEL, CFH, FHL1, PLA2G2A, GAS1, IGFBP5, ZBTB16, SPARC, ADH1B, CYBRD1, VGLL3, PODN, FBN1, MEDAG, NCKAP1, LMCD1, COL18A1, ADIRF, OGN, COL4A2, FN1, SERPING1, ANTXR1, NFIC, GEM, MSRB3, OAT, SPARCL1, PMP22, BGN, LTBP3, COL6A3, ITGB5, PTMS, KLF9, C11orf96, DCN, FBLN1, MFGE8, MYC, SGCE, EGR1, CALD1, SLC40A1, LSAMP, NFIX, SPON1, USP53, MMP23B, SELENOP, CPE, IGFBP4, S100A13, CALU, ZFP36L1, MXRA8, LAMB1, SERPINH1, PHGDH, THBS2, SSPN, C3, GNG11, TPM1, BICC1, SELENOM, COL4A1, ANK2, IFITM3, SPRY1, ABI3BP, CRISPLD2, CD248, RBP1, TPM2, TUBB6, AKAP12, TSPAN4, TFPI, FGF7, FGFR1, GAS6, PDE5A, SRGAP1, SFRP4, CCN1, NFIB, LHFPL6, LTBP1, MXRA7, SYNPO2, PKIG, IFITM2, STEAP1, ACTA2, CXCL12, GPX3, JAG1, EID1, PLTP, REXO2, AOPEP, LUM, PBX1, GPSM2, PDGFRA, INAFM1, DDR2, TGFB1I1, EMILIN1, GSTM3, MRC2, PLS3, MYL9, MPZL1, FEZ1, IL33, MGP, MT1M, CST3, BAG2, MAGEH1, FAM114A1, DEPP1, CCL2, PDLIM3, SERPINF1, TIMP1, HSPB6, LOX, NFIA, PLAC9, DAD1, RSPO3, NEXN, HSPG2, PI16, PKDCC, CAMK2N1, SLIT2, SPTBN1, SVEP1, HMCN1, PTGDS, LGALS1, PRRX2, PDPN, PLPP1, TWIST2, INMT, TAGLN, TGM2, GPX8, TSHZ2, ANO6, RCN1, TMEM176A, NDN, AOX1, COL5A2, COL5A1, NUPR1, TIMP2, CEBPD, CAVIN3, AEBP1, COL14A1, SH3D19, NR2F2, TCEAL9, GSN, LAMB2, ABL1, C1S, NPDC1, COL6A2, POGLUT3, FRMD6, PCOLCE, PALLD, PTGIS, TUBA1A, IL1R1, CCDC80, ITGB1, MMP2, CFD, CLMP, FMO2, ENAH, PLPP3, C12orf57, ZBTB20, EGFR, TBX3, TUBB, COL3A1, COL6A1, FSTL1, TXNDC15, DPYSL3, ADM, RBMS3, TMEM176B, PRDX2, EMP1, ARID5B, EFEMP2, RBMS1, CHRDL1, FBLN2, MMP14, SFRP1, OAF, ABCA8, LAMC1, LAMA2, MAP1B, CCN2, NNMT, BMERB1, RARRES1, JAM3, YBX3, LEPR, ID3, COL16A1, IGFBP6, COPZ2, VASN, RCN3, CCDC85B, ADH5, CNN3, ADAMTS1, RAB34, MRGPRF, EPB41L2, APP, CLU, LPP, TCF21, FIBIN, FKBP10, LRRN4CL, ID4, CCN5, LAPTM4A, SFRP2, MYH10, MYLK, GFPT2, PAPPA, SGCB, PGRMC1, IGFBP7, TACC1, DAAM1, SERPINA3, SCARA5, TMEM47, UAP1, CD59, PRELP, FERMT2, PDGFRB, CD151, CTSK, TCF4, MFAP4, HTRA1, PLAT, RHOBTB3, FILIP1L, FAM3C, LAMA4, THY1, CCDC71L, NR2F1, DST, CLIC4, FSTL3, NID1, GNG12, HGF, CDH11, C1R, ZCCHC24, A2M, IGF1, SCN7A, FGF2, TNXB, LXN, ELN, GPC3, LOXL1, FBLN5, OLFML3, SRPX, UCHL1, NAV1, IL6ST, PHLDB2, SOD3, MT1X, ABCA6, SLIT3, PKD2, APOD, FMOD, C7, COL1A2, EFEMP1, HTRA3, ADAMTS4, TIMP3, PLSCR4, COX7A1, PLEKHH2, TGFBR3, MT1E, MFAP5, ACKR3, LTBP4, MARCKS, UACA, SRPX2, CRYAB, CAV1, MT1A, MRFAP1, RARRES2, RHOC

Column: 18_2024_5322_MOESM17_ESM.docx-0-cytokine; 18_2024_5322_MOESM18_ESM.docx-0-cytokine; 18_2024_5322_MOESM19_ESM.docx-0-cytokine; 18_2024_5322_MOESM20_ESM.docx-0-cytokine
Genes (7): CCL3, CCL4, IL10, CCL2, IL18, IL6, CXCL8
